Paper: PMC8892353
Source: Rummagene, which extracts columns of genes from supplementary tables. Genes are given as human symbols even where the study used another organism, and not in the table's order.

Column: pnas.2110357119.sd02.xlsx-20210920_COA7KO_COX4_COA7DKO_CO-Gene_names
Genes (413): MRPL10, PABPN1, COX7A2, SLC25A24, LAP3, NDUFS5, METTL17, MRPL20, AGK, CANX, ATAD1, MPV17L2, MMAB, SARS2, SCO1, DHX30, TRAP1, MRPL42, WARS2, ABCB7, APOO, ECSIT, RMND1, NDUFA9, ELAC2, GTPBP10, PDHB, ATP5MF, GOT2, MRPL40, NDUFV2, NDUFA5, TSFM, ABCB10, MRPS33, TKT, MRPS10, CLU, NDUFB10, MRPS18B, MRPS25, ME2, TUFM, MCCC2, PABPC1, TAMM41, SND1, AARS2, MRPL19, MTCH2, NDUFB11, ACADVL, NDUFA13, MRPS17, ALDH18A1, GPX1, NT5DC2, CKMT1A, COX15, CHCHD3, MRPS14, MCAT, PDHX, MRPS35, MRPS9, DLD, HCCS, FASTKD5, SCO2, FH, SLC25A6, PTCD3, MRPL4, NFS1, POLRMT, NDUFB8, NDUFS6, FASTKD4, PRDX4, OCIAD1, ATAD3A, NDUFAF2, MRPS5, AFG3L2, MRPL58, NDUFS1, SLC25A10, CLPX, TIMM21, ATP5PF, VDAC3, MALSU1, NDUFS7, RCC1L, MRPL24, ERAL1, GFM1, PRDX2, NDUFV1, MCU, TOP1MT, ATP5PD, RAB5C, POLG, MICU1, MDH2, AIFM1, ACO2, MRPS18A, MRPL38, ALDH1L2, ALDH3A2, BCL2L13, YARS2, UQCRC1, GHITM, MTHFD1L, PITRM1, TFB2M, HADH, NDUFB3, NDUFAB1, ATP5PB, MECR, TIMM44, MRPS28, ARG2, MT-CO1, PNKD, DNAJA3, IDH3A, UQCRC2, DIABLO, LDHB, MRPL3, NDUFA10, EHHADH, SDHA, FAHD1, SLC25A11, GLS, FAM162A, MRPL13, HIBCH, MRPL11, DCAKD, DHRS7B, SUCLG2, MRPS16, SSBP1, PMPCA, POLG2, TIMMDC1, ALDH1B1, PARL, COX5B, HADHA, NDUFB9, DHODH, CYB5R3, ATP5F1A, MTX1, CAT, ACLY, OGDH, SLC25A3, FASTKD1, MRPL47, LRPPRC, LARS2, MRM3, TWNK, GCDH, MRPS22, NDUFA6, MTPAP, MRPS15, DAP3, VAPB, ATP5IF1, C1QBP, ALDH2, IDH2, LONP1, TRMT10C, MRPL21, TARS2, CCDC51, DNAJC11, SFXN1, POLDIP2, SLC25A5, VWA8, TMEM177, SDHB, ABHD10, HARS2, SUCLG1, NIPSNAP2, COA3, ECH1, PC, MTERF3, RPUSD4, CPT2, MRPL46, ATP5F1B, TOMM22, PHB1, NIPSNAP1, MRPS23, HSPD1, PRDX5, PMPCB, CLPB, LACTB, NME4, CDK5RAP1, ETFA, TFB1M, ECI2, FECH, MRPS26, MRPL15, ALDH9A1, HSD17B10, MRPS27, MTX2, FKBP8, GLRX5, NDUFB6, PPIF, HADHB, MRPS30, SLC25A13, IDH3B, SFXN4, PCK2, NDUFS3, NDUFAF4, SHMT2, MRPL37, CPS1, CS, NDUFS4, RARS2, BCKDHA, SLC25A1, TIMM29, ACSL4, IMMT, GTPBP6, CRYZ, ACAD9, MRPL27, NIPSNAP3A, NDUFA11, ATAD3B, HAX1, TIMM17B, MRPL43, CLPP, HIBADH, DLAT, SLC25A30, MTIF2, SLC25A20, NDUFS2, OMA1, MRPS24, RPUSD3, MRPL1, PRDX3, TIMM50, MTERF1, NDUFB7, ATP5PO, MRPS31, TEFM, KARS1, SAMM50, BCKDK, CYCS, MRPL41, DBT, IBA57, DNAJC19, ALAS1, MRPS6, SLC25A12, HSD17B4, PDK3, MRPL22, NDUFB4, MRPL34, MTHFD2, PYCR1, PARS2, GPD2, NDUFA3, GADD45GIP1, LETM1, MRPL28, SLC30A9, ATP5MG, GRPEL1, OAT, APOOL, SOD2, HDHD5, DLST, MTFP1, GDAP1, NT5DC3, PDHA1, SLC25A40, SMIM20, VDAC2, ACAD11, MRPL17, CYB5B, TMEM126A, PHB2, COX6C, MRPL50, PPA2, MRPS34, TOMM70, ATP5F1C, XPNPEP3, MRPS21, ACAA2, NNT, HSPE1, RDH13, TMEM70, ECI1, MCCC1, MRPS7, PTRH2, ACOT9, IARS2, SLIRP, PGAM5, PUSL1, MRPL12, SUPV3L1, MRPL32, TFAM, TRUB2, NDUFS8, MRPL16, MRPL49, MRPL54, DDX28, ATP5ME, MT-ND5, VDAC1, TPI1, HSDL2, ACADM, GRSF1, MRPS18C, OXA1L, PYCR2, PTCD2, MRPL2, PNPT1, HSPA9, OPA1, NDUFB5, MRPL23, ALDH7A1, NGRN, GAPDH, ALDH6A1, MRPS2, AK2, NOA1, ECHS1, MRPL48, DARS2, GUF1, MRPS11, MICU2, YME1L1, FASTKD2, UQCRB, MRS2, MRPL9, MRPL44, PKM, STOML2, SCP2, DECR1, COX4I1, MRPL55, NDUFA8, PTCD1, MT-CO3, ABCD3, MRPL39, ACAT1, PTPMT1, MRPL18, RAB7A, TOMM40, NDUFV3, ETFB, COX5A, OXCT1, NDUFAF3, NDUFA12

Column: pnas.2110357119.sd05.xlsx-COA7_DSP_xlinking_coIP_Galactos-Gene_names
Genes (1407): APRT, BRD7, SARNP, ARL1, SLK, SMC3, AKR1B1, LRRC40, HNRNPL, SKA1, PA2G4, CALR, EIF3L, NUCB1, MRPL39, RPS5, XPO5, RPL29, EIF5A, JCHAIN, DDX5, ESYT2, ATXN10, FUS, KIF2A, TJP2, LAMP2, CSTA, PSMD3, EIF3D, PSMD2, FGA, HNRNPF, H1-5, OLA1, PLK1, SPRR2A, DYNC1I2, PGAM1, SERPINB2, TFAM, RPL31, RPL34, CHCHD4, BRIX1, TF, SATB2, SCFD1, HNRNPUL1, SSB, LTF, SUMO1, PRDX1, RPL10, SERPINB13, HSPA9, CAPRIN1, MTAP, AP1B1, ALOXE3, IMPA2, RCC2, ARHGEF2, HSD17B10, COPB1, PITPNA, GAPDH, PCBP1, PRPF19, SRRT, SUPT5H, UTP11, CLIC1, SFN, PSMA4, SPTBN1, RBM5, SMC2, KLK7, ERLEC1, SON, MYH9, CS, ANLN, HADHA, CLTC, RPS19, RRP12, EMC1, SACM1L, NSDHL, BCLAF1, REXO2, RPL12, TYMS, MRPL19, CHERP, DDX21, SH3GL1, ENO1, SPRR3, IGF2BP2, STAU1, FN1, TRIM27, TUBB6, RBM25, TOMM40, BLMH, GCN1, CALML5, PRKAR2A, IMP4, MED23, DNMT1, RPS28, PTPN1, FKBP4, PRRC2C, IMMT, ARHGAP21, HNRNPM, HNRNPA3, COPB2, IGF2R, BKGD, TECR, CALD1, CASP14, RAB14, CDSN, EPPK1, PLRG1, RBBP4, PFN1, DLAT, TALDO1, ETFB, ACTR2, ERH, SERPINA1, HSPA4, EIF3A, STIP1, DHX15, PABPC4, CA2, HAL, PRCP, PHF6, LYAR, KPNA2, A2ML1, USO1, DYNC1H1, PHB1, THOC3, ESYT1, LRRFIP2, DOCK11, STAT3, CKM, SERPINB6, NPC2, REST, PAK1IP1, MSN, LACTB, DNAJA2, NDUFAF7, STUB1, JUP, EIF5B, STARD7, DLST, EPRS1, ACTR3, SPECC1L, VRK1, VDAC1, CTBP2, HARS1, SQSTM1, NCOA5, PSIP1, TIMCC, MTMR6, IGF2BP1, PRPF6, RPL7A, UTP15, DHX38, ODR4, DDX10, CIRBP, HDLBP, EIF3E, RANGAP1, MTDH, ADD1, KRI1, STRAP, MRE11, SERPINB8, ZC3H14, PGM2, SCAMP3, RPL32, CENPV, RAB7A, EXOSC10, THRAP3, GET3, ACSL3, SRSF3, TBCE, OTUB1, YWHAG, SLC25A5, HEXB, RNF20, RBM10, EIF3B, RPSA, GNAI3, DDOST, UHRF1, TOR1AIP1, LCN1, YBX3, HBA1, EIF3I, CBX3, ASNS, TOMM70, LAMB1, MANF, FANCI, CTSD, DCTN1, RTCB, IL37, ACP1, GRHPR, DCTN2, KHSRP, FKBP10, SETD1A, FUBP3, S100A8, UNC45A, POLR2G, CTNNB1, PRKCSH, TARS1, SPART, DDX41, GART, RARS1, TASOR, PARP1, RRBP1, RCN2, RPS2, RPS17, ERLIN2, GMPS, ZRANB2, NOP2, NASP, RPS15, GAPVD1, P4HA1, ACIN1, TNRC6B, SLC1A5, TOP2A, VARS1, H4C1, HNRNPH3, MYL6, DDX39B, CNOT1, CAP2, SAR1B, RPL17, BPNT1, PRH1, CDC5L, IMPDH2, MKI67, SMARCA5, ATP13A1, HNRNPD, CKMT1A, PPIB, DNAJC11, CPA4, ACBD3, FH, MUC5B, EPS15L1, EFTUD2, SERBP1, SOD1, PRDX3, TMEM33, POLR1B, MDH2, CPNE3, MDH1, IQGAP1, SNRPD1, ZC3H18, TOMM34, PSMD13, CA1, U2SURP, CSK, FABP5, KTN1, RPS3, DDX47, TIMM44, ALDH2, NKRF, H3-7, NIFK, RFC4, RAP1B, ARF4, PPAN, HEATR1, SERPINB3, MPO, SRP72, CPVL, SERPINH1, NKTR, ALYREF, HSD17B4, MRPL4, HNRNPA0, USP7, SURF4, FKBP3, NCAPD2, CYB5R3, TMED9, SMC4, RPL26L1, DDX42, ALOX12B, RPS8, ERO1A, PWP2, SLIT2, OPA1, MICU1, ZNF326, QSOX1, RBM14, DPY19L1, YOD1, TUFM, ARFGAP2, ZW10, VDAC2, EIF2S2, NAMPT, PRMT5, TRAM1, HDAC2, IPO4, SLC25A11, GPHN, SSR1, EHBP1, PRDX4, RPS6, GDA, YBX1, LDHA, USP9X, RPL24, CAND1, CHTOP, RPL5, FUBP1, ZNF768, NCCRP1, CTSV, EPHX1, RAE1, ATAD3B, TPR, SMCHD1, SCGB2A1, VAPB, NUDC, PIGR, PDIA6, COA7, DSG1, NONO, PNPT1, PAWR, SRCAP, SNW1, FLNA, CPSF7, MYH6, AHCY, RPS24, HNRNPAB, ETFA, RPS18, HMGCS1, NUP107, UGGT1, RPL18A, PDHA1, APOB, BMS1, SNX5, HMGA1, SSBP1, ELP1, RPS7, CALML3, GSTP1, TUBA1C, SF1, HNRNPUL2, CTSA, CCT6A, OSBP, ENAH, AIFM1, BUB3, LACRT, AHSA1, SPEN, TMEM43, SNAP29, LMAN1, MCM2, PDCD11, SYNRG, DDRGK1, FARSB, RBBP6, CNN3, CHD4, STK38, SSRP1, BRCA2, CAST, NUP93, ACADM, G3BP1, PI4KA, EIF2A, DNM1L, RAI14, SCO2, NUP205, MCM7, HCCS, H1-10, RPL4, UQCRC1, WBP11, STT3A, PUF60, MT-CO2, MYH14, STXBP3, NOL10, SLU7, ZC3H13, ALDH7A1, SRSF2, NDFIP1, UBAP2L, ABCD3, DNAJC10, PSMA5, GGCT, BZW2, SF3B2, DDX6, TOR3A, RNH1, YARS1, PBRM1, COPG1, YME1L1, U2AF2, MYDGF, ZNF207, BPIFA1, SENP3, KLK5, WDR75, RPS27, MLEC, OBI1, CNIH4, PSMB1, PGK1, PAK4, PAICS, LBR, CSE1L, MRPS9, RAN, RPLP2, DNAAF5, HYOU1, SMC1A, PABPC1, DHX8, ACTN1, CDK1, ROCK2, ZNF638, POLD1, ARL8A, SEC23A, RALA, AKAP11, SRP54, ACP3, STT3B, SF3B1, DHX40, CLUH, RPL11, SLAIN2, UBE2M, HNRNPH2, EPS15, APOA1, DLD, PDS5B, CTNNBL1, PDE12, TMOD3, PRDX5, RCN1, DARS1, GNL3, LLPH, CHCHD3, GOT1, QKI, RSL1D1, GTF2B, RBM12, DSC1, SMU1, LEO1, TUBB2B, PYCR2, HPRT1, LTBP1, DIABLO, PPHLN1, NOP14, S100A14, NUCB2, AKAP12, NUP43, MYO5B, DSC2, OCRL, MDC1, RPL3, BRD2, DIS3, WDR1, SAFB, EIF4G2, BLM, RBM6, CRKL, ALG13, DNM2, SNRNP200, RPS9, TCOF1, HADH, MTHFD1L, ARF6, PYGL, YWHAZ, TUBB, CLU, ECHDC1, PSMA3, ENO3, PAF1, SPTLC1, ALDOA, ANGEL2, KRR1, HMGB2, DDB1, CGN, PIP, MCM6, KIF23, ANXA5, RPS23, DKC1, ANK3, SERPINB12, NUP210, KIF5B, TAGLN2, LRP1, ANXA6, ERP44, SMARCA4, RAB35, FHL1, PKP1, PRKDC, ARCN1, PRDX6, TOP1, NUP37, DSG2, SERPINB7, ATP2A2, PPP1CA, POLR2B, COA6, CST4, LMO7, PRB4, PRPF31, ZC3H11A, ERP29, TPI1, AP1G1, CLPB, RPL26, SPIN1, OGDH, MCM4, PSMB2, THOC2, ROCK1, HADHB, MAPRE1, EDC4, GTF2I, IL36G, TRIM33, SF3A3, AHNAK, PPM1A, VPS26A, TARDBP, OSBPL8, VTA1, HNRNPA2B1, GLO1, MPRIP, AKT2, NEU2, SLC25A3, PPIA, EPB41L2, PSMD1, CDC42BPA, SKA3, SSR4, ACO2, USP5, EIF6, PRKAR1A, TTC19, RPS4X, ANXA7, AZGP1, VWA8, COX4I1, RAB2A, PES1, PSMB4, KPLCE, FLII, CBX5, RPL10A, P3H1, EBNA1BP2, CEP170, IPO8, RPL38, TRAP1, CYCS, CAPN2, DYNC1LI1, PSMC3, H1-0, PLD3, PSAT1, ILF3, FKBP1A, NSUN2, CDC73, RPL13, ALDH18A1, SEC23IP, LYPLA1, RPL7, TASOR2, SLC16A1, RAB5C, TJP1, WDR3, IPO9, EIF2AK3, RPS16, OGT, SUPT16H, CCAR1, G6PD, EEF2, BAG6, SDR9C7, XRCC6, DSC3, DNAJA1, YWHAE, TBL3, ZYX, DNAJB11, AGL, WARS1, SMARCC1, MATR3, SLC44A2, EWSR1, YWHAQ, PDIA3, SMC6, PSMG1, PGRMC2, ACAT1, EZR, RPRD1A, TNPO1, NUP133, WDR33, CAPZB, TWF1, NUP214, TUBB4B, SART1, DDX17, CPNE1, XRN2, CHCHD6, APOD, YLPM1, LONP1, NEFM, PPM1B, XRCC5, SUGT1, HNRNPU, ATP1A1, CKAP2, MTMR14, FBL, UPF1, DBN1, MIA3, MACROH2A2, IPO7, AP3B1, CENPF, E2F7, EEF1G, KPRP, NUCLEOLIN, DNAJC7, TMPO, RPL27A, PDS5A, FXR1, RPS15A, RANBP2, NSF, MYL3, ABCF2, HDX, RBM12B, CCDC50, LGALS1, JAK1, GPI, ALDH3A2, C1orf35, PSMC5, HNRNPH1, DSP, LARP1, PTBP1, IPO5, FLNC, SPTAN1, PCBP2, PITPNB, GFPT1, PRDX2, RAB8A, VIM, ATAD3A, PSMB7, RBM34, CSDE1, SLPI, ZC3HAV1, TMED10, RPA1, S100A9, HSPE1, H3C15, RPL27, RAB1A, SUPT6H, OCIAD1, APEX1, NT5C2, PTCD3, RB1CC1, ROBO1, SCYL2, HTRA2, NF2, ECM1, G3BP2, RPL19, NOLC1, TFRC, TICRR, PNN, PRPF8, DHX16, RPL23A, TUBA4A, MTHFD2, POR, NUMA1, GLG1, SNRPA1, SFPQ, NME1, PSMA1, ARG1, MTA2, MYO1B, NTPCR, SDCBP, EIF3H, SUGP2, PUM1, SF3B3, ASAH1, MIF, GGH, PQBP1, SYNCRIP, RPS14, VDAC3, ATXN2L, COX17, NCBP1, GNS, AP2A1, DCD, RPS3A, TIMM50, SRSF10, HSP90AB1, CPOX, ATP6V1A, PPA1, GTPBP4, CTSB, EIF3J, CCT7, PSMC2, DDX27, UFSP2, CPSF1, RAB3GAP2, ABCF1, VAT1, PEBP1, MYH7, PLCG1, RPL14, YTHDC1, U2AF1, ABCE1, SRSF7, UCHL5, RRP1B, PDLIM5, TLN1, NBN, ATIC, PSMF1, SEC24C, GDPD3, GAA, RPL35A, RBM28, MOGS, TBCB, RRM1, PRB3, EIF4G1, PTK7, RPL21, CDC37, RBM15, POLR1E, RACK1, PLOD1, CTCF, DPP3, OXSR1, SPIN3, SEC16A, POF1B, HCFC1, DDX23, GPATCH11, LARP7, DEK, EIF3F, CAD, DCAF13, CORO1C, SNRPD2, SERPINB4, DPM1, FHOD1, ZDBF2, CAT, RPL8, IRS4, KIF14, TPM3, OAT, AMOT, SFXN1, HSPD1, SLC25A13, VCP, IGF2BP3, UQCRC2, RBM17, TKT, RAVER1, YTHDF2, MAT2B, MACROH2A1, RAB21, RPS11, DNTTIP2, AP2B1, CTSH, ZFHX4, TXNL1, FKBP8, RPRD2, TCP1, DHX9, TFG, SHMT2, CFL1, TXN, C3, IDH1, WDR12, PSMC1, PCNT, TM9SF3, SF3A1, GEMIN5, MYO1C, PGAM5, HUWE1, POLR2H, HNRNPK, NUP155, CAMSAP3, FTSJ3, DDX18, TMX1, RABEP1, AP3D1, COLGALT1, SBSN, HACD3, EIF4H, TFIP11, SERPINA12, PIP5K1C, HSPB1, MAT2A, MB, CCDC88A, STK38L, CKAP4, C1QBP, SDHA, MAGED2, DNAJB6, MAP3K7, BLVRA, ACLY, TAF4, CRABP2, DOCK7, MGA, SAFB2, HSPA5, NDUFS3, PTS, TOP2B, RIF1, RUVBL1, NDUFA8, TRIM28, EMD, CTSG, DDX52, STOML2, PHB2, PM20D1, CCT2, PPP1R12A, NOTCH2, CHD1, ZG16B, P4HB, DDX46, GOLGB1, LRRC59, ATP5F1B, WDR36, TP53, CKAP5, HSP90AA1, PLEC, STMN1, MYH10, NUP98, EHD1, GBA1, POLDIP3, CBS, RBM39, HMGN1, IDE, PSMB5, TGM3, SEL1L, YWHAB, LARP4, LMNA, DIAPH1, NPEPPS, MRPS15, RPL28, UTP14A, CTNND1, HNRNPDL, RBM8A, PWP1, PSMA7, GSDMA, RUVBL2, BZW1, LRPAP1, GOT2, SH3GLB1, PCM1, S100A7, PHGDH, SRRM2, EIF4A1, UBR4, CLINT1, KIF11, UTP18, TCERG1, ANXA1, RPS12, PKN2, GDI2, MDN1, PYCR1, CTSC, EIF3G, CCAR2, KHDRBS1, CCT8, CCT5, MYBBP1A, SLC4A1AP, EMC2, LYZ, WDR6, API5, SRP68, RBM3, MESD, MARK2, COPA, AP2M1, SPRR1B, HP1BP3, LRRC47, RBM26, PLBD1, GATAD2B, H1-2, HNRNPR, LARS1, EMG1, ZFR, ELAVL1, CST6, PRMT1, COA4, CAPZA1, FGG, CUL4B, RPS21, RPL36, GIGYF2, SRP14, SND1, RPN1, DARS2, NSA2, SNX2, SRM, HBS1L, RPS20, TGM1, HNRNPLL, CSTF3, NAGK, CTNNA1, FIP1L1, HSPBP1, ADAR, NUP88, PKM, PSMB6, SUOX, MCM3, SF3B4, BLOC1S2, RPL6, DAZAP1, RPL22, PEF1, PNP, NOP56, BSG, FEN1, UGGT2, ARPC2, DDX50, LGALS7, PAXBP1, ACTA1, SRSF9, CLCC1, UBA1, GOLGA3, DHX30, SNRPA, ILF2, LUC7L3, NAP1L1, PLOD2, TUBA1B, PPP6R3, FGB, DOCK4, BCAP31, RPL23, RPL18, TGM5, ATP5PO, TPM4, VPS13B, PICALM, BAZ1B, NUDT5, LCN2, MTREX, HSP90B1, TXNDC5, LMNB2, MCM5, GLS, TPP1, CTTN, ARPC4, RAB5A, CEBPZ, HP, HSPA8, TMED2, PABPN1, GRSF1, TRA2A, RCC1, PITHD1, PCYOX1, PGD, LDHB, HTATSF1, MYO18A, PSMA6, NUP160, FMR1, IK, USP10, USP39, SEMG2, CCT3, SRSF1, USP15, MARCKS, UBA52, HSPH1, FSCN1, NACA, AK2, MTHFD1, LAMP1, RBFOX2, DDX24, SRPRB, EEF1B2, MYL1, AIMP1, PFKM, SRSF6, MAPK1, GANAB, XPO1, EIF4A3, RRS1, SLC3A2, CLASP2, LUC7L2, FASN, RPS25, IARS1, RNASE7, CKB, EIF5, GLOD4, PDIA4, PGM1, UBE2V1, SNRPD3, RALY, ETF1, LAMC1, CNP, PARK7, SEC11A, SCRIB, CAP1, SEMG1, HAX1, GPD2, CCDC124, MAP1B, ACTB, PLS3, FERMT2, PFKFB3, PGRMC1, RPS13, PRRC2A, CAPNS2, CBR1, DDX1, EHD4, KRT6B, RCL1, POLR2A, EXOC4, PSME3, ATP1B3, LMNB1, HDGF, RFC3, CACYBP, PCNA, PFAS, DMBT1, EEF1D, VCL, KLC1, TPM1, KARS1, ANXA11, CALU, PPM1G, PPIG, HAT1, PRPF40A, SRSF5, KLK10, IARS2, PRPF3, PLOD3, ACTN4, KPNB1, RPL35, NPM1, PDCD4, AARS1, UBXN1, ATP5F1A, PSMB3, CCT4, NAT10, NOP58, PRP4K, GNAS, CTPS1, HNRNPC, YWHAH, EIF3M, PDCD6IP, SPIN4, RPN2, RPL37A, ACTG1, LGALSL, DRG1, RANBP1, GM2A, APEH, PLIN3, NAA15, LRPPRC, SERPINB5, PYGM, SNRNP40, NXF1, RAD50, MTA1, HBB, CD2BP2, CAPN1, PSMA2, TRA2B, IVL, PPP2R1A, NUP153, CANX, MAP4, NAA25, PDIA5, PPIL4, SMAP2, RDH11, CDK4, SNRNP70, MYH2, LY6D, EIF4B, ME1, SF3B6, TAF15, PSPC1, LAMB2, RADIL, FLNB, PDHB, ALDH9A1, RAB10, AFDN, ANXA4, RPL15, GFM1

Column: pnas.2110357119.sd04.xlsx-COA7_DSP_xlinking_coIP_Glucose-Gene_names
Genes (1185): SEC23IP, FKBP1A, PRDX3, BMS1, LTBP1, C3, XPO1, PSMC3, TPM4, WDR1, RPS23, PPM1A, PIP5K1C, NPM1, SCYL2, SSRP1, NSUN2, RPS8, RPS9, GOT1, SEC23A, WARS1, CHORDC1, GLRX3, ERLIN2, PNP, SLC4A1AP, PPHLN1, PDCD6IP, DRG1, DLAT, UQCRC2, LAMP2, NUP88, PSMA7, LYZ, HACD3, TOP1, RCN2, TGM3, DHX9, RUVBL2, UGGT1, RNF20, ARPC4, MIF, USO1, RRP9, SAR1B, SKA3, TFIP11, S100A7, HP, SUPT6H, TLN1, DNM1L, MYH6, RCC2, PDIA3, SRP54, CST6, VCL, RPL3, SPTLC1, S100A11, PSMD3, NOP56, NT5C2, ALDH3A1, PDCD11, MYH10, PSMB4, IDH1, SPA17, RPS14, GAPDH, SSR1, RIF1, FLII, SRSF7, CKAP5, PTK7, GATAD2B, VDAC2, MTHFD1, ACTN4, NAGK, DDX23, CST4, MB, ARHGAP21, SFXN1, GSTP1, SHMT2, ZNF326, RNASE7, NUCLEOLIN, PHB1, APEX1, NKRF, DHX38, SLK, NUDT21, FSCN1, VPS26A, IDE, PSAT1, BCLAF1, SNRNP70, IARS2, CNOT1, MARCKS, RPS17, CTSB, CAND1, PARP1, GPD2, NAA25, NEFM, EMG1, GLO1, NUDT5, GNS, ANXA6, TKT, LY6D, PRDX6, RALY, EPRS1, MDN1, TRAP1, PRH1, ACTB, RRS1, PRDX2, GTF2I, P4HA1, RPS7, TMED2, TUBB, RPL14, SNRPD2, KIF2A, MDH2, YME1L1, TPP1, EEF1G, ABCF1, DSP, SON, RPS3A, KIF14, RRBP1, TMOD3, CORO1C, OBI1, FGA, ARG1, HNRNPL, OSBPL8, ABCD3, SNRPD1, LYAR, ARL1, DDX42, PSMA6, CNP, TRA2B, NAP1L1, FASN, LDHA, PCBP1, VRK1, MDC1, MCM2, DDX39B, HNRNPC, PGRMC1, HSPH1, HNRNPH1, CASP14, SLU7, HNRNPA2B1, QKI, HSPA9, LUC7L2, LARP4, HNRNPF, ANXA4, TAF15, AP3D1, PDHB, COPB1, AKAP12, ANLN, OTUB1, CPNE3, UTP18, LARP1, PRKAR2A, ALDH9A1, ZC3H11A, PRMT1, TCP1, SCRIB, PFN1, SYPL1, ATP5F1B, RRM1, HMGN1, APEH, SUB1, LGALS1, NPC2, CPVL, MYO1B, EZR, TP53, ZFHX4, RNH1, OCIAD1, PAWR, LMNA, YTHDF2, CALML5, BAZ1B, EIF4H, PDIA4, TFG, AK2, PEBP1, MDH1, ATXN2L, TXN, DOCK7, MYH9, TIMCC, STARD7, RPL35A, CCT5, SMC3, KRI1, SERPINB12, ACP6, GOLGA3, IARS1, AIMP1, DDX46, OCRL, GPS1, SLPI, TMPO, ERP44, PSMD1, HDLBP, RPS13, OSBP, CCT6A, TGM1, RPL7A, ARPC2, WDR3, PUF60, SFPQ, EIF4B, HNRNPUL2, FLNA, CAMSAP3, RPL4, RBBP4, ETF1, NUP155, ARL6IP5, CTNND1, COA6, KLK10, PRPF19, MIA3, KTN1, GBA1, PTCD3, H1-2, EIF5B, RPL13, PGM1, RPS25, RPL37A, PPIL4, GSS, PAXBP1, STIP1, MPRIP, RAI14, RAB10, SEL1L, PREP, EPS15, DHX30, MTHFD2, CTSV, SURF4, VIM, CKMT1A, KHSRP, APOA1, CCT4, MYO18A, KLK7, LONP1, TASOR2, CBX3, COA4, RPL10, MSN, LDHB, NOP2, RBM12, AHNAK, LGALS7, FUBP1, LRPPRC, IPO7, UTP14A, AHSA1, IMP4, COLGALT1, TUBB4B, HNRNPUL1, MRPL4, DEK, RPL26, CKM, EIF4A3, RBM25, TBL3, DDOST, RCN1, GANAB, PCM1, MCM4, NASP, SAFB, SUPT16H, PRKDC, RPL12, EIF3E, SLC25A13, TAGLN2, DSC1, PARK7, HMGA1, MLEC, PRRC2C, DDX1, MRPL39, AP3B1, CTSH, RPS19, HDAC1, STRAP, CAD, YBX1, MYH2, LYPLA1, RPL24, DNAJB6, ATIC, TUBA4A, H1-0, PSMB3, GLS, RPL19, CHD4, GDPD3, ESYT1, CKAP4, HSPB1, DOCK4, DAZAP1, RPRD2, CCT8, SRPRB, NONO, CLIC1, PRPF3, RPL27A, MTA1, CCDC88A, CAT, SND1, SUGP2, RPL21, ENO1, CCT2, IMMT, HSPD1, VPS13B, DPY19L1, EMD, RBM8A, XRCC5, CTSC, KHDRBS1, NOP58, CIRBP, EMC1, MTMR6, RARS1, ERH, VAT1, PGRMC2, CLINT1, DNAJC8, CSDE1, EPHX1, LRRC40, KLK5, RPL30, COA7, PWP2, TARDBP, UHRF1, YWHAZ, P4HB, HADH, MYL1, HNRNPR, FKBP4, S100A8, G3BP2, KIF5B, SERPINA12, EDC4, MRPS9, PPIB, TARS1, RPS6, RPS5, VARS1, SF1, PTS, IL37, KRT6B, PRRC2A, TMED10, ABCF2, DMBT1, CBS, CTTN, CYB5R3, RAP1B, RPL34, DSG1, MAT2A, SMC1A, TOP2B, S100A9, MYO5B, MGA, ROCK1, CS, ACADM, DSC3, DNM2, RPS16, MTDH, CBX5, CTPS1, OPA1, MTMR14, RAB5A, MCM6, GLG1, TM9SF3, GTF2B, DHX16, EIF4A1, SCO2, CALU, RPS24, CPM, ANXA1, TUBA1B, GDI2, DBN1, HNRNPH3, RBM10, SBSN, HPRT1, ECM1, APOD, YWHAQ, RRP12, PKP1, NPEPPS, PPP2R1A, IGF2R, TRIM28, HSPA2, UTP11, CAPZA1, PSMB7, NOL10, MT-CO2, HNRNPA0, ELAVL1, RPL11, MYH14, HSPA8, ORM1, AKT2, THRAP3, PRDX5, HYOU1, PPIA, PYCR2, HDAC2, ALOXE3, SERPINA3, CTBP2, SSBP1, RAD50, PEPD, RACK1, PSPC1, SKA1, ANXA5, TOR3A, SF3B1, CALR, CCAR1, GRHPR, NCBP1, MUC5B, LARS1, PRPH, SERPINB3, CHTOP, ASAH1, CYCS, PIGR, PITPNB, CPNE1, NAMPT, USP15, SRSF6, DYNC1LI1, NUP107, PSMA1, PCYOX1, MAP1B, RPS18, VWA8, DDX18, RPL18, IMPDH2, U2AF2, SEMG2, SLC1A5, RPS15, TAF4, NME1, ANXA11, GIGYF2, HBB, PLBD1, FGG, PBRM1, GGCT, H4C1, LCN2, RANBP2, YBX3, DCTN2, PDHA1, BZW1, MTA2, NAT10, TALDO1, COX4I1, CHCHD3, SRP68, EPB41L2, PCNA, ACADVL, CA1, PRB3, ATP2A2, IPO8, EHBP1, RPL23A, CDC5L, PPM1B, HNRNPAB, LCN1, EIF2AK3, RRP1B, SRSF1, EPS15L1, DLST, RPL28, SRSF10, E2F7, YOD1, RPS3, EEF2, GART, ABCE1, RPL22, ZFR, NKTR, DARS1, ILF2, CNN3, CHCHD6, TNPO1, HADHB, HAX1, SAFB2, CLU, CAP1, GFM1, EIF2A, COX17, VCP, PA2G4, HAT1, BPIFB1, GLOD4, GM2A, FGB, SMU1, FUS, RPL17, API5, SPEN, POF1B, HEXB, DDX5, EIF3B, SLC25A3, ALDH7A1, TOMM70, SF3B2, STAT3, HBA1, CA2, IGF2BP1, TFRC, VTA1, CALML3, RPL18A, SERPINB13, PABPC4, ATP1A1, STT3B, EIF3L, AIFM1, PAK4, ACAT1, DNAJA1, SPIN4, ZRANB2, XRN2, METAP2, HTATSF1, ARCN1, MPO, BPIFA1, HEATR1, RBM3, SPTBN1, EBNA1BP2, SDHA, DDX17, CACYBP, SPRR2A, YWHAE, CGN, ETFA, HSP90AA1, SLC3A2, EIF3A, PRKAR1A, ADAR, ME1, RPS20, UBA52, LAMP1, KPLCE, MCM3, RPN1, B2M, ACP3, RSL1D1, PSMA5, NUCB2, PGK1, HCFC1, FEN1, PSMD2, KLC1, PITHD1, TCERG1, RPL6, ENAH, ATP5F1A, SRRT, RPS28, IQGAP1, CLTC, MCM5, SERPINB8, MTHFD1L, RPL27, TTC19, BLMH, ZC3H18, SSB, SNX6, EEF1B2, DNMT1, QSOX1, RPS2, PSMC2, SF3B4, LTF, RPL31, HSP90AB1, SOD1, ALYREF, RPL9, CLCC1, RPL36, BUB3, DSG2, PKP3, HDX, MACROH2A1, YWHAG, ACO2, PABPC1, MAPRE1, UTP15, NIFK, PGAM5, AMOT, FHL1, TOMM34, POLDIP3, RPL38, ACTG1, H1-10, A2ML1, RBM6, STK38L, TASOR, RPS4X, ANK3, SF3A3, TUFM, RBM12B, ACTA1, RANBP1, SACM1L, CBR1, EIF4G2, PSMG1, PM20D1, RPS27, SEMG1, U2AF1, UPF1, RPSA, SARNP, SUOX, PYGM, PITPNA, FKBP3, USP9X, ACTR2, OGT, CPSF7, PSMB1, RAB6A, HSP90B1, EIF3I, RPN2, TUBB6, RAE1, ACIN1, ODR4, NUCB1, HADHA, CDSN, DDX21, NUMA1, RPL15, HAL, WDR6, FKBP8, DNAJB1, NSF, EWSR1, FABP5, NUP214, JCHAIN, OXSR1, PSMC1, ALG13, ATP1B3, ARF6, YWHAB, TIMM50, GNL3, TJP1, CLASP2, UBA1, NCSTN, CCT3, DHX15, RADIL, SMARCA4, RAB5C, NAXE, TPI1, LBR, PFKM, AKAP11, LMNB1, SRM, RPS15A, CA6, BRCA2, YARS1, CAP2, SRSF2, SPRR3, SLC16A1, NUP160, IPO5, ALDH3A2, BLM, DLD, FHOD1, BLOC1S2, TMEM43, ZNF638, RAB7A, SPIN1, PSMA2, AP1B1, PRPF40A, RAB14, SEC11A, EXOSC10, PRCP, SMARCA5, CDK1, PLS3, SYNCRIP, GSDMA, STMN1, CTSD, GDA, WDR36, SSR4, HSPA5, GMPS, PSMA3, PWP1, MATR3, NACA, NOLC1, PHB2, MRE11, AFDN, COPA, PYGL, WDR12, HP1BP3, PPIG, EIF5A, NUP133, SDR9C7, HNRNPU, SNRNP200, NCAPH, HNRNPD, TRA2A, STK38, PSMB5, SART1, PLD3, MYBBP1A, CPA4, LMAN1, SRSF3, HMGCS1, USP7, SERPINB6, GTPBP4, JAK1, CLPB, ANXA7, SERPINB5, PPP1R12A, UCHL5, ILF3, SERPINA1, HSPE1, EIF3D, HNRNPA3, HARS1, AZGP1, LRRFIP2, NUP98, SERBP1, EFTUD2, SRRM2, VDAC1, SMARCC1, RBM14, PRPF6, LMNB2, ACTR3, DNTTIP2, AHCY, RANGAP1, ARF4, ACBD3, CAPNS2, DDX6, TPR, DDX47, CPOX, PAICS, UNC45A, BSG, GGH, DSC2, PICALM, DDB1, SNRPA, PTBP1, DCXR, SEC22B, TUBB2B, NUP93, UBAP2L, HNRNPDL, PLEC, PKM, DDRGK1, CALD1, SNRPA1, RPL29, SERPINH1, PHF6, NXF1, JUP, EIF4G1, KIF11, SPIN3, RAN, CHCHD4, RBM34, DNAJC7, ZG16B, SCGB2A1, RBM15, MANF, PLRG1, KIF23, PRMT5, SDCBP, CCAR2, TFAM, NUDC, NAA15, PSMB2, RPL10A, GEMIN5, FTSJ3, GPI, DNAJC11, MYL3, UQCRC1, PPP1CA, DCTN1, PRDX1, ACLY, GOT2, GAA, RBM28, ATAD3A, PSMA4, EIF2S2, RPS21, REXO2, SPTAN1, CAPN1, PHGDH, PNPT1, CAPZB, NDUFA8, ZDBF2, PNN, TMEM120A, RBM17, PPA1, ALDH18A1, SCFD1, TECR, PES1, MED23, ATAD3B, RBM39, SMC2, MAGED2, HSPA4, MCM7, RUVBL1, ATXN10, DNAJB11, LACRT, RPA1, PABPN1, PGAM1, COPB2, PSMB6, UFSP2, BKGD, PRKCSH, FLNB, CSTF3, TXNDC5, UBR4, SLAIN2, REST, CCDC50, TGM5, ZNF207, TF, CCT7, C1QBP, TPM3, KPNA2, CDC73, STAU1, MTREX, PAF1, EIF2S1, DDX50, ACTN1, SLC25A11, IL1RN, ZC3H13, BCAP31, RAB2A, SLC25A5, RTCB, RAB1A, HCCS, SRSF9, CKB, ETFB, CHERP, SUPT5H, U2SURP, TOP2A, TMED9, RALA, SNW1, SERPINB4, KPRP, MACROH2A2, RPS11, PFAS, CRABP2, CSE1L, AGA, NDUFAF7, FBL, LMO7, CFL1, KPNB1, DCD, PSMC5, CHD1, CSTA, HNRNPK, HSD17B10, H3C15, AARS1, PRPF8, RPL7, EIF6, IRS4, VDAC3, PLOD3, PRB4, SERPINB2, G3BP1, DHX40, MAP4, NDUFS2, DDX27, IK, SF3B3, PERP, TCOF1, RBM5, XRCC6, RCC1, EHD1, HDGF, TBCE, ERO1A, FN1, PDIA6, CANX, SMC4, TJP2, MKI67, HNRNPM, CRNN, POLR1E, PCBP2, DYNC1H1, EPPK1, STT3A, OAT, POLR2H, RAVER1, PUM1, LRRC59, RAB8A, EIF3G, UBE2M, NCCRP1, C1orf35, NAPA, SNRPD3, NPLOC4, COPG1, CD2BP2, PRDX4, POLR2G, DNAJC10, NCOA5, RPL23, MYL6, GFPT1, RPL8, NUP205, NOP14, NUP37, CTSG, KARS1, YLPM1, DKC1, PIP, RPL5, S100A14, LAMC1, DUSP14, AP2M1, ALDH2, SFN, MARK2, RPS12, ALDOA, GNAI3, PFKFB3, SERPINB7, TMEM33, POLR2B, ZYX, SATB2, SF3A1, ALOX12B, HSD17B4, CTSA, RPLP2

Column: pnas.2110357119.sd03.xlsx-coIP_WT_vs_COA7_Dig-Gene_names
Genes (359): METTL8, CLPX, ELAC2, PTRH1, DNAJC11, HDHD5, SDHB, MRPL14, VDAC2, ETFA, MRPL16, MDH2, MTERF3, EPRS1, MTPAP, NT5DC2, NIPSNAP2, NGRN, MRPL18, EMC8, NOA1, MRPL21, ALDH3A2, MRPS16, MRPL13, HNRNPK, RPL6, PDK1, TIMM8A, MRPS5, MRPS2, CLPB, MRPL3, MRPS35, MRPS21, MRPL40, RPL18A, ECI2, TIMM44, COX4I1, TOMM70, PHB2, PPIB, RPN2, ASAH1, TRUB2, MTCH2, SLIRP, MRPS27, TUFM, MRPS31, FASTKD4, MRPL37, MYH9, ATP5PB, PRDX5, AP2B1, RPLP2, ECH1, PHB1, VDAC3, MRPL49, MOGS, ATP5PF, OXA1L, PYCR2, MRPL2, ATP5F1A, MTERF1, NDUFA8, MTHFD1L, MGME1, MRPL24, NDUFS2, RPL35A, ATAD3B, POLRMT, GAPDH, MRPS34, ATP5F1C, RPS15A, NDUFA5, MRPS15, PYCR1, MRPL55, ANXA1, HSPE1, GUF1, NDUFS3, RPS9, FASTKD3, MTCH1, RPS14, PRORP, MRPL43, RCC1L, ATP5PO, MRPL27, PGAM5, SHMT2, SLC25A13, ACOT9, LRRC59, PRDX2, PDHB, YWHAZ, GADD45GIP1, IDE, GSTP1, PDHA1, MRPL12, RPS18, MRPL39, MCAT, SLC25A1, HSP90B1, MRPL42, GCAT, AGK, PAM16, DNAJC19, DLD, RPL10A, UQCRC1, CYB5R1, RPL3, FECH, MTFMT, SLC25A3, MRPL45, COX5A, RPL15, TIMM13, ABCD3, CHCHD4, RPS3, SUPV3L1, CALR, HAX1, PTPMT1, RPL34, RPS8, DDX28, ATP5F1D, AFG3L2, PTCD2, MRPS14, MRPS26, ACAT1, MRPS22, DLST, LETM1, AIFM1, VWA8, TUBB, MRPS17, PTCD3, IARS2, MRPS23, ATP5ME, MRPS25, MRPL57, EMC2, HSDL1, CISD2, ATP5F1B, RPL8, PDP1, PNKD, GTPBP6, MTX2, ATP5IF1, SLC25A5, HSD17B10, PDK3, SARS2, IDH3B, ACAD11, CYC1, ARG1, C1QBP, MRPS11, COX6B1, KARS1, HSPA8, SSBP1, DIABLO, NDUFB10, SCO1, CHCHD3, TMEM126A, TFB1M, VDAC1, OAT, STOML2, PC, MCCC2, MRPL30, TOMM22, TPI1, SAMM50, GM2A, P4HB, TFB2M, SLC25A11, DBT, NME4, SCO2, GRSF1, RPL10, VRK2, IMMT, VIM, MRPS12, MRPS28, BCAT2, XPNPEP3, ACADM, HTRA2, ENO1, SFXN4, MRPL1, UQCRB, PRDX4, RCN2, MRPS6, DARS2, LACTB, MRPL44, MRPL47, FASTKD5, RPUSD3, MRPL15, TFAM, IDH2, MRPS18A, DHX30, PCMT1, DLAT, YARS2, POLDIP2, RPL5, TAMM41, MRPS9, HADHA, OGDH, GTPBP8, MRPL41, ATP5PD, HADH, MRPL28, MRPL20, MRPL48, MRPL53, MRPL19, COX5B, SFXN1, HADHB, NDUFB4, IBA57, MRPS30, RUVBL2, PDF, MRPL46, MRPL17, APOOL, CYCS, HARS2, MTHFD2, ATAD1, PRDX1, GCDH, TEFM, PNPT1, MALSU1, TARS2, HSPA5, MRPS10, CPOX, ATAD3A, MRPL11, NSUN4, ACADVL, MRPL35, NIPSNAP1, DECR1, ATP5MF, FASTKD2, UQCRC2, CS, HSPA9, MRPL10, RPL30, MRPS18C, GTPBP10, POLG, HSP90AB1, PRDX3, TIMM50, MRPL52, CNP, MTIF3, HSPD1, DAP3, CHCHD1, ACSL3, PTCD1, WARS2, RPSA, MRPS24, MRPL22, MRPL23, MTHFD1, MRPL51, ERAL1, LONP1, MRPL58, MRPL9, MRM3, COA7, PARS2, PKM, DNAJA1, ME2, BCKDK, MRPS18B, MRPS33, MLEC, PDIA3, MRPS7, PDHX, MRPL54, DNAJA3, AP2M1, MRPL4, MTIF2, TRMT10C, NDUFS1, MRPL33, PARP1, CKMT1A, TRAP1, MRPL32, FKBP8, SND1, YME1L1, ALDH1L2, EEF1G, LRPPRC, GLUD1, GOT2, ALDH18A1, CANX, RPUSD4, MRPL50, MRPL38, METTL15, METTL17, FASTKD1
